Gene lists read by software from the paper's tables and supplementary files (Rummagene). Names were converted to human gene symbols, whatever the organism studied; row order is not kept.

Genes (10): CTNNB1 ATP1A1 CADM1 CLCN2 CACNA1D ATP2B3 CACNA1H KCNJ5 MCOLN3 SLC30A1
Column: JOIM-299-178.nxml-Table_1-Gene_mutation

Paper: PMC12789289
